Source: Rummagene, which extracts columns of genes from supplementary tables. Genes are given as human symbols even where the study used another organism, and not in the table's order.

Genes (5): TOMM22 KCTD1 ACTB RGS11 FADS2
Column: IMT2-3-e257-s002.xlsx-S8-Table_S8_The_analysis_of_different_methods_of_pig_pangenome_sequence_for_genes

Genes (106): CFI LDHA CYP2D6 ACSL1 GYG1 C8B SAG PKM PROC RBMX PCK1 ITIH2 ALDOB ALDH1L1 P4HB KMT2C PLG ATXN1 THRB PAH GNAT1 PROS1 FGG DNMT3A CFB PANK3 USF2 TMEM205 CALR GLYAT TDO2 CLIC1 RPL8 ITIH3 ECHS1 ITIH4 PCK2 C1S HPD PDIA3 GLYR1 EIF3C RBP3 SERPINF2 C3 ASL FMO1 CFH F2 RGN UNC5C EEF1B2 GSTA1 HYI UQCRFS1 AGXT GPX3 NRL RAVER2 RPL21 C8A DNAAF2 A2M SERPING1 RAD21 CYP2E1 GC COX5A CES1 ADH1C SMC2 PSMD8 SLC25A6 ALDH1A1 TMBIM6 DKK3 APOH TF PRDX3 PON1 MBL2 MFAP4 CPB2 CACNA1I GCGR GSTO1 ALB EIF3K LAPTM4B FOXC2 PCDHAC2 SYT7 GNMT CAT HGFAC ACY1 ARHGAP21 GSTM1 RPS15 RACK1 CTSB AMBP SELENOP KNG1 ITIH1 FGL1
Column: IMT2-3-e257-s002.xlsx-S8-Unnamed_1

Genes (100): MPLKIP RPL10 SMG1 E2F1 VNN2 RPS24 KAZN ITPR3 ACCSL ATG4C IQGAP2 CCNK YAP1 TARBP1 MT-CO1 AHNAK HIPK2 OR9G1 PALM2AKAP2 ELAPOR2 TMC6 CRNN GPD1L TOP1 UGT1A6 SNX9 CFAP57 KCNH7 YBX1 TOX4 FOXQ1 GRIN2C GRB7 MT-CO3 MKRN1 MIEF1 EEF1G GRIN1 RNF169 FARS2 IER5L HDDC2 PDZD8 SV2A DNAAF5 MUTYH TUBB1 OR1A1 GSKIP MT-ND4 ZBTB21 MYCN PPP6R2 AP5Z1 CPSF1 NOC2L ATP1A2 ZFPM1 ADAMDEC1 HAND2 ANKS6 PRSS37 FZD8 GCSH MT-CO2 MT-ND4L TPBGL FARSB MT-ATP8 DTYMK MKI67 MCUR1 SDHA SCRT2 TAPT1 SNX5 CDIN1 MEP1B DDX42 DHRS1 UQCRC2 RBM4B CUX1 TMEM238 BHLHE22 SEMA6B MNX1 WEE1 HCN2 ABCA8 ADGRE1 CLDN19 MT-ND5 SIPA1 HEPACAM LIN9 FBRS SQLE SIM2 LDHB
Column: IMT2-3-e257-s002.xlsx-S8-Unnamed_3

Genes (116): WDR82 TAS2R7 TPH1 PLEKHA7 PLA2R1 TWF2 SLC9B1 RPN2 REEP4 MYO10 ALAS1 XPO7 RSRC1 TSPO RAB33B FGF17 RBL1 INVS DMTN KIAA1755 BPI SPOPL TAS2R9 MTMR12 MC3R NUDT18 MTHFD1L EPRS1 ATG4D CENPE TAS2R10 GHRH TPT1 TTLL12 SFXN5 BEND5 RCBTB2 LY75 CSNK2A2 SLC9B2 TLR9 POC1A EIF6 KRI1 TEX10 WASHC5 AP1M2 SERGEF MLF1 C11orf58 PRSS54 GFM1 DYNLRB2 CEP250 ETNK2 GOLT1A MMP24 UQCC1 LBP SETD7 AKAP11 PTPRT LXN ASIC2 SLC44A2 SV2B PACSIN2 SACK1C TTLL1 CTNNBL1 ALKAL1 PCSK6 BDH2 ACTR5 DCLK2 NPM2 CDKN2D RAB11FIP5 ARHGAP26 PLD5 KEAP1 FBXO33 ILF3 PPM1M SQLE GLYCTK ZFR IQCM ADIG RETREG1 SOX13 PLEKHA6 S1PR5 ERP44 RB1CC1 MCAT HR CDYL2 DNM2 FHIP2B SLC32A1 SLC25A30 SOX6 LGI3 HS6ST1 SAAL1 GDF5 YBX3 GINS3 CYSLTR2 NXPH2 RALGAPB QTRT1 REN COG3 CFAP263
Column: IMT2-3-e257-s002.xlsx-S13-Table_S13_Summary_of_candidate_genes_of_LFMM_analysis

Genes (28): PAQR7 MYL12B FGD4 PLCH1 MYOM1 SLC4A11 OXT LRRK2 SLC30A2 PLPPR1 DDRGK1 CADPS2 FASTKD5 AVP ITPA DNAAF9 PAFAH2 UBOX5 SLC2A13 EXTL1 STMN1 DPP10 LZTS3 AUNIP MYL12A SCAPER BICD1 PCED1B
Column: IMT2-3-e257-s002.xlsx-S13-Unnamed_1

Genes (15): WSB2 SERPINB8 OLIG3 SERPINB2 KSR2 LTV1 TYW5 VSIG10 ARHGAP10 PHACTR2 ZC2HC1B SERPINB10 TAOK3 RFC5 C2orf69
Column: IMT2-3-e257-s002.xlsx-S13-Unnamed_2

Genes (455): CA13 PAPPA2 STK17A SPATA9 TUBAL3 KIRREL3 BRINP1 PRKCQ MPZL1 DNAI7 OLFML2A LRIG3 NCAM1 MLPH CHST9 FRS2 SS18 KLHL2 DPP10 CASP14 APLF CD109 APP FOXD4 ERC2 DYNC1I1 MAGI1 RFX7 NELL1 SPATA16 MEIS2 RNF103 FCHO2 ZNF200 TBL1XR1 RPL10L ING2 ARHGAP26 TGFA PGAP1 BICD1 NR2F1 MAF UQCRB FBXO11 WWOX SMYD3 CSF3R ASPN OLIG2 TSHZ1 CLIC6 MAIP1 MED30 RHOJ EIF2AK2 ANXA1 ZNG1A PDGFC DIP2C GLRB GALNTL6 STYXL2 GRIK1 ZNF800 MMP27 SLC4A3 HNF4G PARP11 ZNF609 ZNF536 LRRTM4 IL1A CPE KDM4C SAFB2 CPNE4 GRM3 LRRIQ1 IARS1 UBASH3B JPH1 GRIK2 PPM1H UFM1 SUCO EFNB2 FSIP2 KCNMA1 CPB1 LHX4 KCNB2 GALNT13 PPP1R1C TNFSF18 ZBTB7C POU6F2 MYO3B IWS1 WDR7 DLGAP1 MEMO1 GABRB3 ATP2C2 ESR1 ZNF354B PUM2 EXOC4 BOD1 ANGPT1 RMND5A ZNF804B CCT8L2 ASS1 ZNRF2 ACSL1 EXOC6B ATOH8 SSBP3 TLE4 AOX1 THRAP3 TRIM24 SATB2 VPS13B PRRG4 PTPRB FANCA NSMCE2 POU2F3 CPLX2 FLRT2 PDGFRA MYO1E APLP2 PTPRS ROBO1 NQO2 ARHGAP35 VPS13C ELL2 TMEM192 NEUROD6 WLS TTC17 CFAP58 OPA1 ATL2 CBX7 SORCS3 PKIB RFC3 CACNA1A DLG1 COLEC12 LPP FOXP2 SIPA1L2 APBA2 FSTL5 CREG1 NEDD4 PKN2 GATA3 CNNM1 ZNF263 GGCT LINGO1 ABCA1 SFRP5 SLCO4C1 NRROS SND1 CCDC91 TCERG1 FRMD4B KCNQ1 CCDC68 UNC13C FRYL ENTREP2 STXBP5L GLDN GPD2 GALNT9 TFPI NLRP3 SANBR BMP2 TBC1D19 NAALADL2 KL SLC16A7 FOXP1 VPS36 SPATA6 PLPPR1 PIP4K2A TENM2 DNAH7 GREB1L EPHA6 BRD10 IGF1R KCNJ3 CADPS2 PATJ CSF2RB KANSL1 TDO2 GPR85 UGP2 PCDH7 SOCS6 ZNF484 SLC8A1 PHLPP1 SPRED1 IGSF3 PGM5 RHOBTB3 TENM3 CASP10 ELAVL2 NCAM2 BTG4 ALDH1A2 ITPR2 RAPGEF4 CTNNA3 RNF32 CACNA1D FRZB RALGAPA2 SLCO1A2 LMX1A NBEAL1 CBLN4 NEDD9 CEP128 MTFMT LRRTM1 ATG3 ADTRP SLC20A1 CWC22 ANKHD1 NAP1L1 TNFRSF11A BTF3 NFATC3 DSCAM JAG1 PTPRR GLI2 ATP9B SLC35B4 BMAL2 SCFD2 CCDC172 FOXN3 RNF144B MAGI2 AFF3 SLIT3 PKP4 ANKS1B PARD3 IRX4 CSMD3 CLDN14 SMUG1 FMN1 UPK1B NAV3 GABBR2 PHLDA1 NDN NFIA CCBE1 WAC PDE1C KCNIP1 SEMA6D LCORL ROBO2 RORA AKR1B1 ARK2C AGTR1 DOCK9 DKK2 NFIL3 FBXL13 SLC24A2 CENPC EHBP1 INPP5B CENPP ATP6V0A4 NSG2 RBFOX1 MERTK MRPL15 FAM3B SUGT1 ACSBG2 COL23A1 SPOCK1 B3GALT5 SCG5 GARS1 FCHSD2 MYO5B VDR CHD6 CFLAR BABAM2 JMY MTX2 GRID2 TIGD2 IPO11 LYN TPBG NPSR1 GRK5 FBXO31 TBC1D8 EMC2 LDAH FRMD4A PARD3B GRIA2 ABTB3 IMMP2L ANO3 TRPM6 FRMPD1 CCDC178 MAPK6 SNUPN DLG2 PIK3R1 DNAJC10 DAPK1 DRAM1 ZNF521 GRIN3A SHLD1 TMTC4 NTPCR ITPRID1 ATP8B4 SLC25A13 ADARB2 SALL4 WDR75 RFX2 MAP4K3 OPRK1 HERC1 MMP20 LOXHD1 CDH7 CEP350 ASIC5 NPAS2 IRX2 CTSO APOB RASGEF1C CWF19L2 SLC25A21 ARHGEF12 CACHD1 PCSK5 EYA3 KCNH5 WDPCP STX17 SETD4 PRTG FASLG VRTN CAP2 ANKRD44 MLLT1 THSD7B PRND C9orf72 TEK ALMS1 ADAMTS19 ERG MTRR TP63 LGR4 MAGEL2 TAFA5 NMI TNS3 TNIK PRDM2 KIT RUNX2 ARL4C SUPT20H FNDC3A LMF1 SHC4 TMEM132D IL12RB2 RAC2 LEO1 FOXK1 MACROD2 ZNF366 ACTR2 RIPK2 DYSF HEG1 FHIT SMCO2 SUDS3 GRHL2 ZCCHC7 ANAPC1 PTPDC1 NUDT12 ERBB4 UBE2E2 NABP1 MSRB2 LY86 ATP13A4 SNX19 FGD4 ZNF804A COA1 LSAMP SAMTOR RCOR3 MTAP FOXL1 IRX1 RELN P2RY6 FGF7 SFT2D2 ATP1A1 CDKAL1 ITSN2 NRF1 GRM7
Column: IMT2-3-e257-s002.xlsx-S17-Unnamed_5

Genes (562): GALNT2 TOPAZ1 KCNH7 CACNA2D3 ITM2B TOX STPG2 DHX35 SLC16A7 IRX2 CDC42 SLC39A11 MACROH2A1 GPR158 DLG2 ZCCHC7 ADCY2 TG PLA2G6 TFAP2A RFPL4B GRIK4 UNC5D HERPUD2 OLFML2A BANK1 MXI1 TMEM132C CDH2 STAB2 TNIK RPGRIP1L RNASET2 ZFP64 RET ENTREP2 CALCR RGS22 DLGAP4 SENP5 SLIT3 DNAJC13 FCHO2 GADD45G TNP1 LRIG2 MAF ATE1 TMEM117 CRB1 KIF16B IMPACT TMEM178B FSTL5 TTC17 COL18A1 ICE1 RETREG1 PRKCE ZNF133 RNF149 UNC13C NGF TTC6 MTUS2 EDN2 DIS3L2 ACTR6 TRUB1 PPFIA2 XKR9 ADGRF5 FOXN3 CPNE8 PTGFR ANKS6 SYK IL1RAP MATN2 GMDS BAZ2B PRKAR1B ACADSB CENPP CHST9 ITGA11 SOAT1 ALDH1A1 CHN1 RUNX1T1 BIN1 PLET1 PCP4 NMT2 XRCC2 SLC18A2 CENPF PPIL4 PLXNA4 RAB17 GALNT12 KLHDC4 IMMP2L ROBO1 FBXL20 DNAJC5B FNDC3A DSCAM RFX4 CHURC1 TXNRD1 KCNQ3 DEFB116 PPHLN1 CACNA2D4 CPN2 MCOLN2 CADPS2 USP6NL SCIN NR1H4 PSD3 LTN1 TPD52 ADARB1 ACO1 ATRNL1 KCNJ16 TMEM132B PKD1L2 LRP2 NTRK2 PKNOX1 DRD2 CAPN9 SSPN KCTD3 ADAMTSL1 GRIA2 IRS1 R3HCC1L OBI1 CRACR2A USP47 RANBP17 YIPF5 CLIC6 HHAT FRY TMEM131L GRSF1 LRBA KIFAP3 SULF1 STRN3 RIN3 MSH3 RIMS2 PLEKHM3 GRB10 CALN1 NUMB TRPC7 ALX1 PRKN TACC1 PENK BDH1 DRC8 TM4SF1 SUCO ANKS1B SPOCK1 MEX3B CHST10 TANGO6 ST8SIA4 EXOC6 TASP1 EEF1E1 ASAP1 NIBAN1 MOS RHCG XPO1 FSHB DPP6 SVIL RALGPS1 CWC22 MNX1 KLHL6 TGFA PPP3CA PARD3 TBC1D4 LMX1B INPP4B SGCZ CREB5 MYO10 AHR REV3L COMMD9 PCDH7 MC3R KCNIP4 OLIG2 MACROD2 UBE3D ZBTB8A AFAP1L2 RORA HNRNPD DPP10 IGSF11 CYP7A1 MRPL15 SLC37A1 DPPA2 CCDC158 FBXO11 CCBE1 ITPR2 TMEM192 MTPN SLC35D4 RPH3AL GPR85 TUT4 EBF3 FBXL17 MAIP1 EXOC4 RBFOX1 LY96 TBCEL SLC2A3 PIBF1 TENM3 KIAA1217 NUF2 FAM227B STRADB WDPCP ASCC3 KCNJ4 PDPN AGO1 CFAP299 KLHL32 RABGAP1L PCSK5 MICU3 CYBRD1 TTC39B FSIP2 SALL2 BABAM2 NKAIN2 CACNA1E NPY GRK5 RBM27 TMX1 CCDC68 PCSK2 ARHGAP5 PSEN1 MDGA2 DNAH7 WLS KTN1 GULP1 RGS6 ALPK2 CRISPLD1 CD2AP SH3RF3 EFR3B TMEFF2 ATG10 CEP41 PHB1 ZNF385D PYROXD2 GABRB2 RBBP8 PSEN2 CDK14 GLYATL3 AK4 RCBTB2 SYCP1 FRS2 ROBO2 TTC21B TFB1M GLI2 RYR2 SLAIN2 LMO3 BPNT2 PHACTR1 BDKRB2 SEC11A SV2C TIAL1 DNER PPP1R1C FBLN7 MSI2 IRF8 STATH LMNTD1 NEO1 ACYP2 ST3GAL3 BLTP1 PGAP1 WWOX SMC3 ABAT SPAG16 PJA2 ARHGAP24 SLC24A3 ADAMTS14 SERPINE3 PTPRR ATP6V1C1 TTLL11 ICA1 LYZ ME2 FREM1 UBE2E2 DYNC2H1 COX7C SYCP2L KCNC2 GALNTL6 NAV2 TMEM72 DGKB WFIKKN2 CRP PROC SORD SORCS3 LNPK CEMIP2 IRX3 SLC4A7 FGF7 CA10 SLC26A7 ELOVL6 STK17B PARVB STX18 TMEM163 HMGB1 TMEM132D S100A10 DYNLL2 TAFA5 PLD5 BRINP2 TOX3 HCN1 HSPA9 TEX35 ELL2 HNF4G ALDH1L2 MBL2 RELN HSD17B12 CD200R1L NDFIP2 CACNA1I GOLIM4 KCNB2 FBXL7 ETAA1 PARD3B ABCA8 UIMC1 GMNC MYO1D ABLIM2 KIF2B GABBR2 PTPRZ1 EFNB2 ASIC2 TECRL PLB1 KCNH1 CNTN5 IARS1 SYPL1 SLC7A14 SPTB ACOXL JMY SSBP3 ZNF804B ARSB NCKAP5 ENPP2 NR5A2 APLP2 DCC NOL4 SULT1E1 API5 RNF17 MCCC1 BMPER STK38L ST18 NALF1 LRP1B IL20RA DET1 NR3C2 PCDH9 MAGI2 FMNL2 ZBBX JAG1 BBS9 NTN4 MYH15 DAPL1 DOCK4 SRP9 HSF2 SLC35F4 EXTL2 PCDH17 ID3 ZHX2 TNFRSF11B REV1 MERTK CLDN17 ABHD17C ZNF484 GPC6 ABRA SNX2 NAALADL2 ARHGAP29 CEP128 SMC2 HPCAL1 THSD4 RGS5 AQP3 SSH2 KLHL3 GPR157 PTPRT NRXN1 CNTNAP5 SVEP1 NTF3 IL12RB2 CEP170 ROR1 TMOD2 RASGRF2 ARHGEF17 SLC22A11 MAPK10 CRTAM CAMKMT NELL1 CAMTA1 HTR1F EVA1C P2RY6 CTTNBP2 PDGFC FZD10 ANTXR1 PNPLA8 FANCC TLL1 TAOK1 ZFYVE9 PRORP CSMD3 PTPRS NABP1 TBXAS1 IRX4 PCGF6 OCLN CHD8 RAB28 EIF3E HECW1 ITGB6 CCN2 TBC1D19 RAB38 PDE1C KCNJ6 CRIPT CCDC178 ENTREP1 CNTN3 THSD7B PSD2 NPSR1 RBPMS SORCS2 SLC24A5 PBX1 MCHR2 ST6GALNAC5 EFHB URB1 ZNF804A GHSR GAS2 BMP6 NDN ZCRB1 PRKCB RBMS1 SH3PXD2B PDIA5 NRXN3 GRIN3A FAM169A IPPK BEND7 TGFBR3 POU6F2 ARRB1 TNFSF18 PID1 CPSF6 PTPN12 MGAT4A IPO8 NIPBL AGBL1 TRIP11 NCAM2 NLGN1 RASSF2 NBN YTHDF3 ETS2 NKAIN3 CRMP1
Column: IMT2-3-e257-s002.xlsx-S18-Unnamed_5

Genes (15): BTF3 LPCAT2 PKN2 ARID1B HDC GPC6 ANTXR1 CREB3 ECI1 ROCK1 GBA2 SND1 MAF WWOX ABCA3
Column: IMT2-3-e257-s002.xlsx-S27-Table_S27_Primers_used_for_Quantitative_PCR

Paper: PMC11683468
